Paper: PMC12877404
Gene lists read by software from the paper's tables and supplementary files (Rummagene). Names were converted to human gene symbols, whatever the organism studied; row order is not kept.

Column: fgene-16-1722462.nxml-TABLE_1-Gene
Genes (22): CTLA4, RET, PALB2, ELN, TTN, SCN5A, G6PD, BRCA2, CHEK2, APC, KCNH2, FLNC, F2, PROC, ENG, HFE, RTEL1, F5, SERPINA1, BRIP1, ATM, F8
